Paper: PMC4370704
Source: Rummagene, which extracts columns of genes from supplementary tables. Genes are given as human symbols even where the study used another organism, and not in the table's order.

Column: pone.0119751.s001.xlsx-M1_06h-GeneSymbol
Caption: list of genes significantly modulated during activation of the M1 phenotype is available on **S1 Table**  Significant genes in M1 Mϕ.Gene expression value of significant genes by Moderated t-test, BH correction p-value <0.05, in M1 in the three points of the time course (6, 12, and 24 hours) normalized to RM, M1, classical activated Mϕ.(XLSX)  Click here for additional data file
Genes (1551): LAG3, CUL1, PLA2G15, TSLIG2, SYNPO, GPBP1, HSPA1A, H3C2, SESN3, ZNF232, FAS, CA13, PIM2, SERPINE2, PLAAT2, HEATR3, IFT88, PSME2, FAM8A1, MT1B, RNF19A, MAP4K4, PID1, NT5DC2, OSBPL6, IL23A, PRDM11, ZC3H6, TMEM170B, TOR1B, PCDHGA12, G3BP2, TOR3A, PDK3, ARL5B, TUT7, PAFAH1B2, LRFN4, RASGRP1, TM7SF3, RPS19BP1, TRIM5, CEBPA, KLHL8, GOPC, PLAT, NOD1, CEMIP2, FAM78A, ZNF277, ATP6V0C, IDO2, GID8, PPP4R2, RGS16, ZCCHC14, TAB3, RFTN1, LGALSL, YPEL5, TGM1, TMCC1, BSPRY, SUMO3, PAPOLG, CEACAM1, SPIN1, C4B, ADM, CLCF1, RNF125, PKIG, PGAP1, SYT6, MINDY1, KRR1, LSM14A, PPARA, BRWD1, ABHD2, MAT2A, RPA1, EPC2, SPEF2, CENPB, HEATR9, EEIG2, YME1L1, CACNB3, CASP5, LIMS1, SLC6A12, DEFB1, UBXN4, NT5C3A, LILRB3, RTN4R, RNF115, SLC30A7, TRIM22, VAMP5, SLC27A2, GPR37L1, BRI3, ZBTB24, OSBPL3, SNX29, NUDT5, H3C11, GNPDA1, ATXN2, ADRA1D, MFN1, WIPI2, AFF4, ZBTB10, HNMT, TEP1, HSBP1, CPNE8, AMOTL2, ACOX3, ACVR1, RTF1, RFT1, RHOH, MGAT2, SSR1, GTF2B, PHF11, PPP2R5E, EBI3, EPSTI1, NFKB1, GAS2L1, MCUB, YWHAG, H3-5, EIF4B, VEGFB, UBQLN1, MID2, RASSF2, USP31, CHIC2, AMIGO2, MRPL32, HYAL2, GATAD2A, SLCO5A1, SLPI, STK17A, BIRC2, NFIA, GDE1, ACOT9, RNF149, SAMD9L, XRN1, CALCOCO2, DDX6, TDRD7, MMAB, KIAA0232, GSK3B, FSD1L, CTNNB1, RXRA, RBBP6, TIPRL, TNFSF10, PSMA2, TALDO1, PLAGL1, ELMO2, CCL19, MAT2B, CACUL1, CTNNBIP1, PRKCE, SLFN12, PTBP3, CBL, MEX3C, IRF1, LMBRD1, RIGI, RDH10, GRAMD1C, STOM, SH3PXD2B, MKNK1, TBC1D20, RCN1, BRWD3, CMTM4, GASK1B, PIK3C3, ESRRA, CCSER2, CCZ1B, TBKBP1, NAA50, CCDC57, ARFGAP3, GNB1L, FLT4, SEC24A, GPR65, PCM1, ODF2L, SSC5D, SMAD4, RAB34, PRIMA1, GLT8D1, RHOU, ATP9B, POPDC2, LASP1, LACTB, KCTD12, KLF7, VENTX, AP2A2, HLA-G, KIAA0930, ALPL, UBE2D3, PARD3, DUSP2, TEX30, ANKRD33B, APOL2, CSNK1G1, UAP1L1, ANKRD36, STK32B, RAB18, SLC25A29, MYOF, ASB7, MMGT1, HECTD1, FCHO2, THAP3, TSPAN33, PMPCA, ZBED3, AKAP7, RHCG, MRPL34, CLIC4, ZC3H12A, IFRD1, XRCC1, MARVELD1, SP100, TMEM174, CSTF3, PPP2R2A, PRRT2, KIAA0513, ZBED5, FRYL, ZNF189, TMEM50A, CAMSAP1, GNA12, RCBTB2, PHF13, RBM17, TFG, CRACD, NHSL1, LHFPL2, CREM, STAT5A, KLHL36, NNMT, TLR8, ADAMTS5, STOX2, PER3, ZHX3, SNAI1, CEP104, SOAT1, PPARGC1B, GGA1, ATG7, DCAF17, ZNF106, ELOVL5, MCTP2, SNX12, GNG4, UBTF, OPN3, ADGRF3, EIF3L, ATG5, BIRC3, DNAAF10, MTA1, GNS, NUTF2, TCF3, DYNC2H1, SLC16A5, FAM177A1, RUFY2, TMEM120B, NMNAT1, SPG21, RDH12, SLC25A28, RCC1, CCDC50, DYNLL1, DRC1, ESYT2, HAVCR2, NCOA7, USP47, ZC3HAV1, EMC2, EIF3A, RFLNB, RNF213, SLC22A15, C21orf91, RMDN1, GUCY1B1, FAM241A, PLSCR1, RUNX1, FSTL1, PTGS2, HSPA13, CSAG1, AKT3, CDC14C, FAM20B, ADPRH, PNMA1, TMED7-TICAM2, GALNT11, GRAMD4, MIER1, DES, RBM41, CPPED1, CCNT2, PLA1A, TSPAN3, TOP1, TTC33, RIF1, IFITM1, ACOT1, FAM20C, C6orf62, ZBTB32, GOT1, CYLD, LMAN1, SAMD9, TIMM13, EXT1, TBL1XR1, ERAP2, MORC2, CASP10, MAN1A2, ICAM1, PCSK6, CRLF2, MT2A, MKLN1, LNPEP, STOML1, ZNF616, MPPE1, TMEM250, SP140L, GABARAPL1, LTA, KCTD10, CORO1C, AK3, ARHGAP35, ZNF331, MNT, MAPKAPK3, BMP6, PRSS23, TRAF7, CDS2, PTPRA, PDE4A, CR1L, SLC31A2, HERC5, ATP11A, IRAK3, VPS45, DENND5A, CERT1, SETD2, DEXI, MGME1, GPD1, LMNA, CASK, SMARCA5, DYRK2, KCNC4, CCR1, H3-3B, GZF1, SNX19, RERE, SLC16A3, VCPIP1, CELSR1, MAEA, CASP7, APOBEC3B, IL10RA, H2AC7, EP400, OASL, SRP54, ZNF706, PNPT1, CIMAP1D, GGA2, RNF217, JAK2, TRERF1, USP48, BCL2L13, CTDSP1, DESI2, PLEKHA4, TRIB1, ALAD, SNX18, LDHC, FAM76B, HES4, ATF2, TXNL4B, STON2, SPTLC2, MTHFD2, EREG, DCAKD, CEP135, MT1X, ALKBH2, STK17B, SENP5, ZNF516, FMN1, FBXW11, COLQ, SNX5, TNFSF12, ETV7, KATNAL1, KIR2DS4, SOCS3, ZNF485, TBC1D5, APOBEC3G, EZH2, ZDHHC13, WDFY4, BLCAP, PACS2, TREML2, PDXK, CDC42EP4, SLC6A6, ETNK1, FAM20A, LAMP3, SLC41A1, FHIP2A, SIPA1L1, FAM120B, WARS1, DNAJC21, SGK1, TNS1, KDM6A, CTNND1, ZFY, RC3H2, VPS54, TMED7, MICB, PAFAH1B1, VPS41, PML, ERGIC2, LIMK2, NKX3-1, DOK1, ITGA1, SP4, MAPKAP1, IFIT5, NCF1, BATF3, BTBD9, CYP2J2, IL38, ANKRD11, PTP4A2, ASIC4, TBC1D7, ISG20, ASB13, IREB2, ZBTB34, WDR91, COX6B2, COPRS, EXOC3L1, LAP3, AVIL, ENHO, CHD9, SBNO1, MAP3K12, GRPEL2, ZNF670, RLIG1, GBP2, MAN2A2, NCEH1, TARP, ERC1, CXorf38, RAD50, PITHD1, SNU13, SLC9A6, SFMBT1, OGFRL1, TGFBR2, AMT, ADAR, LIMK1, MAML2, HSDL1, NEURL1B, SYNCRIP, MYH11, NAIP, ATXN1, CD38, NIN, CALHM2, DUSP23, SOCS1, DEK, ENTREP3, RAB30, JUNB, RBBP7, MCM6, CCDC82, CEP20, NR4A3, BCL2A1, ARAP2, SCYL3, MMP3, ST3GAL3, BCL2L11, PRPF3, ARL13B, STK26, EDEM1, COMMD3, SPOPL, FOXN3, CAV2, SUFU, PSMB8, TAP2, VPS37B, MRTFB, KMT5B, RPL15, RAB22A, STK3, PARP16, KIAA2013, SAV1, THAP12, AMDHD2, ISOC1, PIGM, PLD6, UBE2H, CLIP4, MIA3, EMC3, GRB10, TOMM20, ASAH1, LEPROT, TBC1D2, HSCB, DNMBP, TNFSF13B, ENDOD1, NXT2, SOWAHD, PHTF2, RAP2C, ATP10A, ZNF219, SERPINB1, PCBP1, PCYOX1, BRAF, PLEKHO2, RBMXL1, CMTM7, VNN1, GADD45B, ANKRD17, TPBG, SNX20, CCL5, NDUFA10, ACAD8, ALG11, CLTC, IL6ST, UNC119B, TRIM26, TAS2R31, GIT2, HELB, KIAA0040, APOL1, TBC1D24, DCBLD1, ATG3, IL12A, ZCCHC2, ZNF264, ATXN7L1, GNG10, SNCA, GFPT1, ZBTB48, TMX1, ZMIZ1, NSUN3, CYRIA, AIDA, NEMP1, SETD7, IRF2BP2, NAA30, TSHZ1, CDK12, C5orf15, NUFIP2, MAP3K14, ATP6V0A1, TMEM184B, IDS, TCAF2, AGPS, TMEM248, RALGPS2, RBM33, NFKBIA, RAB29, BICD2, STK32C, SLC24A1, KPNA5, HSPA4, PDHX, SYK, LMBR1, HDIP1, HUS1B, FNDC3B, PGM3, DYNLT3, FASTKD1, GPR119, ALAS1, NOCT, AGPAT4, CD69, BRI3BP, CERS6, RASL11A, TJP1, IL1R1, OSR2, FKBP9, MT1M, SEC63, DCAF4, TMEM121B, CSF2RA, LYL1, NLN, ZSCAN29, PLEKHM3, PLAC8, PPP2R5D, RAPGEF3, STX17, NHLRC2, GMPPB, SLC37A3, CCDC9B, GUCY1A1, SUMF1, VRK2, MARCHF7, MUC1, SYNM, UBAC1, BTBD7, ARB2A, SH3TC1, SFT2D2, LAPTM5, ANKH, GLCE, MDH2, MT1E, CFLAR, ZNF506, EPM2A, NEDD1, CORT, GADD45A, CFH, DNMT1, USF3, TMEM245, PSMD12, TKTL1, ZBTB47, MOB1A, MED8, TRAFD1, FAM131A, TRAK1, XIRP1, CLN8, C12orf57, C2CD2, SLC35F5, CTRL, NTN1, TPST2, RSAD2, CDC14A, CCDC177, SETX, PSTPIP2, SLC23A2, NUDCD1, MRPL35, SYNE3, LIMS2, CTBP1, SAP30L, EEPD1, ZDHHC7, N4BP2L1, TSPAN13, H2AC19, DUSP14, SH2D5, MASTL, PSMA4, LMCD1, DPH3, GBP5, RFX3, AKAP1, VPS9D1, TK2, SDE2, TAP1, CALHM6, SLX4IP, PRKRIP1, NICN1, GBP4, CSAG2, CDKL1, TRAF6, SIPA1L2, TGFBRAP1, P3H2, ENC1, CBFB, LRRC58, AGAP3, TULP4, RLIM, BLTP3A, LGALS8, FAR1, SACS, FEM1C, ASAH2, TBC1D22A, ARRDC2, RPP25, KLF5, TMEM263, DCP2, AGPAT3, LPP, UBE2G2, PRELID3A, MORC3, SLC37A1, TPCN1, FRMD4A, CASQ1, GPR37, MAK, TMEM163, TMEM86A, CSRNP1, EHD1, RAPGEF1, MED13, ACTC1, PA2G4, ZCCHC10, AMY1C, TMEM63B, SLC7A7, SLC22A5, GLOD4, MANBA, SYNPO2, PI4K2B, PRPS1, ARL11, PMAIP1, CCT3, IL15, PRR29, DCP1A, ZNF664, EPAS1, ARL6IP6, RIOX1, CMIP, PDPR, DNAJA4, PPA1, ANKIB1, UBXN2A, FOSB, ZNF573, POMT2, SLF2, BTN3A1, PELI3, ARK2N, ARRB2, PAG1, ELMOD2, HGSNAT, RNF144A, RETREG2, CDCA4, SRPK1, RAB4A, TNKS, CDYL2, C3orf52, SLC39A14, WASHC5, NUDT11, IRF7, TLK2, PRXL2C, TEX2, KCNA3, SECTM1, TRIM69, KCNK5, PRPSAP1, GBP1, PDE6B, DOP1A, DHTKD1, CPEB2, PKNOX1, NDST2, UBE2L6, MCOLN2, SUB1, G0S2, AHCY, XXYLT1, RIPOR2, PSPC1, WDR26, ZNF24, SMC6, TWF2, MCRIP2, MAP3K8, DNAJA1, MIEF1, MAPK14, RPS6KC1, L2HGDH, EPPK1, DRC4, USP7, PHACTR1, ZNF562, LRPAP1, TRAK2, PUS7, MON1B, CIPC, PLAAT4, NMI, DPYSL4, LYPLA1, FBRSL1, C3orf38, MRPL52, KCNMA1, CISD3, BBX, TRIM47, CCDC117, SOAT2, ARHGAP30, ANTXR2, PDE4D, VAV3, ERICH1, ANXA2R, CDC42SE2, GPR132, PARM1, USP22, PDCL3, ITCH, ALKBH4, DNAJB4, RABGAP1L, VSIG10, CITED4, RBMS2, CXCL9, ABHD6, MYO7B, GALNT4, VWDE, IFNL1, CGAS, AKAP11, G3BP1, SLC16A6, DUSP3, YY1, LRRC14, KALRN, RAB12, ADH5, NIBAN1, RNF138, BLVRA, SRD5A1, POLR3D, KIR2DL4, GPR107, CDK17, GJA4, TRAF3, GNL3L, DOK3, P2RY14, COG3, ACTR2, EML4, EHBP1, KHSRP, APPL2, MDK, TDRD10, NIPAL2, PHKB, LGALS3BP, ERCC4, TENT2, TMTC1, SNIP1, VPS26C, TMEM41B, MBP, CPAP, BLZF1, HLCS, TNFAIP3, CTNNBL1, RHOC, PGPEP1, CCR7, CSF2RB, SLC27A1, PANX1, GPAM, KCNE3, MPZL1, SLC38A6, ZNF148, EVI5, STAMBPL1, HIPK2, ILF3, C5AR1, BBS5, HDAC4, CSTA, ADPRM, TMEM192, FAM168B, TIA1, TRIAP1, STAT3, BAZ1A, STAT4, HES1, TTC39A, CDK4, RRAGC, ARHGAP19, MTDH, ABCB6, PPP2R5C, KRABD5, CHAT, UBE2I, IFI35, AP3M2, WDR37, ENTPD5, PTGS1, H3C4, SEC61B, NUBPL, FBXO6, ZNF217, TMEM171, MAML3, STAP2, HS2ST1, PARP14, DHX58, HLA-DOB, DYNLT1, ASXL2, XPOT, CD84, ABHD17A, ATP11C, FAM50A, GRAMD1B, PDPK1, FSCN1, CUL3, TRIM25, KLHL2, CSNK1E, NEMF, ZUP1, HPN, KCNE1, STIM2, MYO5C, IFITM3, ZNF318, ARV1, C6orf89, UBR4, KLHL11, LYSET, SIDT2, CEP57L1, PRKAR1B, PACC1, RAPGEF2, SUSD2, TASOR, NEK9, PVR, MSRB1, GRB2, MS4A6E, NLRC5, TATDN2, USP25, ALDH3A2, ELF4, ANKRD36B, PPAT, RRAD, SHTN1, TANK, HHEX, ASB1, GLTP, DKK3, CHKA, ADCK2, SOCS2, DTX3L, EPS15, SLC25A13, CEP85L, DIS3L, STAP1, MBD4, ACP3, PIP4P2, OPTN, USP15, PCK2, C11orf96, NOC3L, TIFA, MMP1, NIPA1, DCK, CACNA1C, PSMB9, SLC60A2, PERP, SEC62, ARHGAP6, SP140, RNF19B, CSRP2, ACOT2, COLGALT1, SMCHD1, RBM7, APOBEC3D, FAM219A, XBP1, LIN7A, FAM216A, GAS2L3, ABCD3, GPR180, RBM34, CCDC144A, SLC2A8, ISG15, ZBTB38, CDC42SE1, APMAP, ULK3, N4BP1, KIF5B, BEX5, TAF1A, NAMPT, BET1, PTPN2, ICOS, MMAA, USP13, EIF4EBP2, RNF14, CD70, HIP1R, WBP1L, SMURF2, ZNF275, AP1G1, CASZ1, C17orf67, SETD6, PTGR3, ZFP91, STAT5B, PARP11, INPP5A, WIPF3, SIK3, HERC6, TRIM38, TMEM106A, FBXO28, ZDHHC9, ANP32A, LAMP5, BNIP3L, TAF4, DAPP1, HDHD5, ADAM19, RASSF5, PPP6C, RAB8B, MARCHF6, PPM1M, ERO1B, SOCS7, KMT5A, FRS2, ZKSCAN1, GALNT3, MT1H, CACHD1, NSD2, NEXN, TBX21, ADNP, INCENP, DUSP1, GGT5, NOD2, TNFRSF10B, UBR1, WDSUB1, HDGF, ELL2, BCL2L14, SLC25A37, ELK4, DOP1B, MAP3K2, NBN, POLG2, ZXDC, LYPD5, STX11, METAP1, VEGFC, PTAFR, DCUN1D1, MINDY2, FOXK1, KHNYN, TANC1, XPO7, SV2A, PBX3, SETDB2, IFNGR1, MR1, TNFSF9, PROM2, DNAJB2, SLC38A7, ARID4B, MELTF, ALDH9A1, DDX60L, DNAJC5, NECTIN2, MARVELD2, H3C8, STIMATE, EMD, DISP1, GNB4, KIF16B, WDR81, PXK, STAT1, CYP2F1, SLC4A7, IRF8, TP63, TNFAIP8, DNAJB9, PLXNA1, SLAMF1, PDXDC1, CAMKK1, FOXC1, MT1G, TSPAN14, MT1A, HOMER3, RCC2, VPS26B, MGA, NAPEPLD, MCL1, DUSP8, IRF4, MTMR1, RGS19, CALU, TMCC2, SLC38A5, TICAM1, CD200, CDC42EP2, UBXN7, TMF1, RP2, ZFAND3, ZNF589, ANKRD22, TGFB3, RREB1, GOSR2, ZC3HAV1L, TRIM10, HECW2, PTX3, ZFX, PLK2, RNF114, SAR1A, SLC16A9, AHR, FKBP5, TBC1D9, SQSTM1, SLC9D1, PTGER4, HNRNPUL2, ARHGAP18, RPIA, FOXJ2, RPRD1B, SLK, BACH1, RHOT1, CFHR3, PHF20, LCLAT1, SYNRG, RBCK1, PNRC1, DENND4A, LONRF1, FBXL18, ATPSCKMT, PABIR3, NINL, ANGEL1, SERPINB9, VASH1, H3C3, ZNFX1, STARD7, CHI3L2, LOXL2, RIPK1, IRS2, SNN, RNF135, TUFT1, GOLM1, SCAI, TLR4, NARS1, ZNF652, CAND1, INSIG2, SSB, RNF38, PFKFB4, CHEK2, NABP1, ARHGAP24, RAB33A, GEMIN6, OTULIN, ASPHD2, PI3, IER5L, TBC1D9B, LRRC8D, FAM50B, DNAJB6, BAIAP2, ATG12, IQCE, PRKAR2A, TTLL12, PAM, DDX60, PATZ1, MACROH2A1, NFYA, GFPT2, PTPDC1, SYTL3, ZNF107, C1R, MAGT1, STRN, SMCO4, SLC45A3, PPM1K, MITF, WDR12, SAMD8, HBP1, CNOT2, SYTL4, CTHRC1, MLLT3, JAK1, HPS4, TMPRSS13, SLC26A11, MVK, KPNA4, ST3GAL6, NOP10, COX18, SPAG9, KCNJ2, ZNF577, NUB1, CD44, POR, IFFO1, GBP3, LCOR, CBX5, DNAH12, CERK, SYNE2, TBC1D8, SYNE1, FAM204A, TANC2, ADARB2, CDC73, FYTTD1, HAPLN3, TTC3, EPS8L2, TRAPPC2L, CSF3, KIR3DL1, STEAP4, EEF1AKMT3, CYB5R1, FNDC3A, ETV3, NUDT13, PPP1R15B, H3C13, DELE1, LPGAT1, ORAI3, DBT, NSD1, SHB, ZBTB1, IL17RA, TRANK1, TIMM21, GNAQ, BBC3, TYW5, FARP1, BPGM, PACSIN2, SAMD1, ZYG11B, FAM168A, HOOK3, APOBEC3A, NMT2, ARID5B, DAGLB, SERINC5, MEGF9, HIPK3, CASP4, PDE4B, ADCY4, PPM1A, TIAM2, TMEM39A, KIF13A, SLC29A3, FAM156A, NECTIN3, KDELR2, MKKS, PHF7, HTT, PLA2G4A, ABTB2, RUBCN, PTDSS1, MOV10, PIP4K2B, AIM2, DKC1, TAOK1, IL18R1, H3-4, IGFBP3, SLC51A, ZBTB7A, PICALM, PHB1, ARID5A, GABPB1, FAM111A, STX7, ZNF496, FLI1, CD2AP, RBM12, CCNL1, OSBPL9, RPL17, LAGE3, PPP3CC, SERPINB7, MDGA1, PHC3, ADAMTS2, ADAP2

Column: pone.0119751.s001.xlsx-12h-GeneSymbol
Genes (552): DHX58, HEATR9, GRAMD2B, ELMO2, HYCC1, NFKB1, DENND5A, LTA4H, ANXA3, TMPRSS13, MITF, CSF2RB, NOD1, TNFRSF4, BATF2, GADD45B, TENT2, ELF4, TOP1, RAB30, SBNO1, BSPRY, ZNF318, UBE2H, NUDT7, GADD45A, HLA-DOB, TMEM163, SYNPO2, OSR2, CXCR4, CSF3, RAB21, ERO1B, SLC6A12, TRADD, PRRG3, SLC16A6, SERPINB7, RHOH, DTX3L, IRF1, TAP1, PVR, KLHDC7B, TRAPPC2L, CFH, FSTL1, ADPRH, SLC7A5, UBXN4, CPEB2, PNPT1, PTPN2, MT1M, NAMPT, NDUFA5, HLA-F, RPS6KC1, TIA1, ISG20, ZFY, GNB4, H4C13, PRKAR1B, SPATA31E1, KLF5, NAA30, PITPNB, SERPINB10, CFLAR, CGAS, TMEM171, CLIP4, ETV7, SNCA, NOCT, PSEN1, CASP7, RAP2C, ZFX, HES4, USP53, CD70, EXT1, AP1S2, CDC42EP2, SLC51A, DOK3, RIGI, ETV3, STOM, CHI3L2, PPP4R2, ENDOD1, AGPAT3, GPATCH2L, GNS, TMEM97, RP2, PNRC1, ACOX1, STOML1, HESX1, C1R, PLEKHA4, C4B, DDX59, RIPK1, BLVRA, KMO, SLC4A7, GUCY1B1, PLAT, SLFN12, GJA4, NCEH1, ZFP36, MARCKSL1, STAMBPL1, CLN8, ATG3, FNDC3B, NOD2, TMCC2, DCBLD1, DYRK2, PCNX1, TIAM2, IL7R, PGAP1, SLC39A14, KCNK5, SOCS3, ZNFX1, PSMB9, SMARCA5, UBD, HERC6, RNF19B, GOPC, AMIGO2, MACROH2A2, BCL2L11, RCN1, DLG4, RHOU, H4C2, SAMD9, PHF11, GFPT2, SECISBP2L, OSMR, ELL2, STK17A, BIRC2, GBP2, C1GALT1, OAS2, CD80, ZNF277, OTUD4, FBXO6, DOP1A, TCAF2, ARL5B, ADAMTS4, CALCOCO2, TTLL4, STK26, HELB, DCAKD, N4BP1, XRN1, CACUL1, TAB3, ARID5B, SLC25A29, C1RL, RBM17, UBE2L6, N4BP2L1, ZBTB32, IFRD1, CBL, LAMP3, FAM171B, NABP1, IFITM3, STAT5A, SSTR2, PDE8B, MARVELD2, LMCD1, APOBEC3D, GGT5, DNAJA1, CASP5, SYNE3, GOLM1, RAPGEF2, NINL, ITGA9, USP31, TNFAIP2, TNFRSF10B, IL2RA, CAND1, SOCS2, STAT5B, MAGT1, TBX21, NUB1, AP1S3, PMAIP1, EDN1, UBE2D3, CR1L, DENND5B, CITED4, PANX1, SRGAP2C, ARHGAP24, TAP2, BMP6, CCL4, PYY, ACKR3, PARP11, ODF2L, TRIM5, EHD1, RASGRP1, TLR3, CD274, CERT1, SINHCAF, SCG3, AMFR, ZNF516, DYNLT1, CD44, STX11, NECTIN3, LRPAP1, SUB1, RCAN2, RFTN1, BCL2L13, BIRC3, SLCO5A1, IFIT2, IL1RN, ANKRD22, KIR2DS4, CSF2, PARP14, CDKN2C, RNF43, HES1, SOCS1, OGFRL1, PPP2R2D, ZYG11B, LAG3, SP140L, RALB, MTERF4, GCH1, CSAG2, KCNE3, PARD3, MCOLN2, IGF2BP3, NR4A3, PABIR3, PGPEP1, ADCY4, TRIB1, NEXN, IDO2, SERPINB9, CYBB, KLF3, KLHL5, STOX2, C11orf96, TRIM22, POMT2, SLC25A37, CD200, TANK, GBP1, CCR7, APOL1, GRAMD1B, PLSCR1, TTC39A, CCDC50, ANKRD33B, H4C4, CASZ1, THBS2, MX2, DTD2, SP110, PTP4A1, EMC3, SLC37A3, ZNF248, TDRD7, SYNPO, IRF7, RAP1GDS1, CAB39L, ATXN7L1, SH3RF1, LIMK2, NT5C3A, SLC8A3, USP12, ITPR1, NIBAN1, COL5A3, ZNF24, ACOT13, PLAAT4, GBP5, APOBEC3G, DDX60, PIM3, IRF4, ANTXR2, ACP3, RUBCN, SLC45A3, CSRNP1, CAST, XXYLT1, MUC1, USP18, IFIT3, TNFAIP3, CYP20A1, SLC30A7, CALHM6, BAZ1A, IFITM1, BATF3, RREB1, PSMA2, HECW2, GBP3, VNN1, NUDCD1, STIMATE, LYSET, KCNA3, KCNC4, IL15, ADNP, SSC4D, FAS, ATP13A3, MYCL, STAP1, JUNB, VPS26C, LNPK, SLAMF1, STX17, PPM1K, KIR2DL4, RNMT, PLAGL1, ATP10A, AIM2, SLK, XBP1, SERPINB1, BRI3BP, CDC73, NFKBIE, JADE2, TNF, TMEM170A, TJP2, FAM241A, IL6, GBE1, ZNF652, MCTP2, TUFT1, OASL, TAS2R31, SNN, GPR132, SLC38A5, WSB1, TGM1, MARCHF6, SENP5, SMCO2, ZNF618, CCL5, ARHGDIB, JAK1, C3orf38, APOL3, MAPK11, ZC3HAV1, NIF3L1, SERPINE2, IL15RA, APOBEC3A, H4C3, RBMS2, PPA1, RYBP, PIM1, GSK3B, DES, SGK1, FCAMR, TRIM38, TRAF1, MAP3K13, BTBD9, B3GNT2, KIR3DL1, BCL2L14, RGMA, GNG4, PLAAT2, G0S2, PTGS2, EREG, GBP4, AMOTL2, EPSTI1, NNMT, KIR2DL5A, VAMP5, PDE4B, ICAM1, CEACAM1, STAT3, GPD2, SLPI, ERICH1, TPD52, DENND1B, ZNF563, AGPS, WDHD1, CYP2J2, AK3, DENND4A, LOC100507703, CXorf38, PLA1A, STAT4, PML, TNFSF15, TMEM50A, PLAC8, SLC25A28, SCML1, NAP1L1, PDK3, CNTLN, PI4K2B, RAB12, VEGFC, SHTN1, MT1B, IL12A, SFT2D2, TRANK1, PPP2R5E, IL6ST, TIFA, DUSP1, NBN, IL27, MEX3D, PTX3, ZBTB10, PPP1R15B, PRRG4, TNFSF10, GPALPP1, GUCY1A1, KCNJ2, POPDC2, CUL1, STEAP4, CCNT2, IL10RA, GMPR, HVCN1, CACNB4, DCP1A, RSAD2, ASCC3, INSR, ZC3H12A, DAPP1, TRERF1, EZH2, RBBP6, SAMD4A, ADAM19, ZNF616, HIVEP2, AK2, FAM177A1, RAB29, IFNG, ARAP2, H3C13, PHTF2, RNF114, MT1E, SLC41A1, C17orf67, IFIT5, HERC5, PTGER4, IL17RA, CYLD, SPTLC2, KATNAL1, KIAA0040, PRSS23, IGFBP3, HS3ST3B1, SAMD9L, ITGA1, HAPLN3, NKX3-1, CHD2, ANKIB1, OSBPL9, VEZF1, DUSP8, ARID4B, C3orf52, MCL1, JAK2, PSTPIP2, ABTB2

Column: pone.0119751.s002.xlsx-M2a_12h-GeneSymbol
Caption: list of genes significantly modulated during activation of the M2a phenotype is available on **S2 Table**  Significant genes in M2a Mϕ.Gene expression value of significant genes by Moderated t-test, BH correction p-value<0.05, in M2a in the three points of the time course (12 and 24 hours) normalized to RM. M2a, classical activated Mϕ.(XLSX)  Click here for additional data file
Genes (14): CCL26, WNT5B, PPP1R14A, SOCS1, CXCL3, CLEC4G, SPINT2, GGT5, BCL7A, RAMP1, RAB33A, STOX2, IRF4, DACT1

Column: pone.0119751.s002.xlsx-M2a_24h-GeneSymbol
Genes (23): CYBB, SOCS1, CCL26, EMB, BCL7A, AOX1, IRF4, SNX7, PLCB1, BATF3, PPP1R14A, CLEC4E, CXCL5, GALNT18, ESPNL, DNASE1L3, GLIS3, DACT1, ALOX15, CLEC4G, JAKMIP2, RAMP1, CHN2
